Source: Rummagene, which extracts columns of genes from supplementary tables. Genes are given as human symbols even where the study used another organism, and not in the table's order.

Genes (15): DOCK2, EPCIP, EVA1C, FERD3L, FGF18, FOXI1, HDAC9, HUNK, INSYN2B, ITGB8, MACC1, MIS18A, PAXBP1, TMEM196, URB1
Column: 12711_2020_542_MOESM6_ESM.xlsx-Hoja1-Gene
Caption: genomic regions that were associated with \documentclass[12pt]{minimal} \usepackage{amsmath} \usepackage{wasysym} \usepackage{amsfonts} \usepackage{amssymb} \usepackage{amsbsy} \usepackage{mathrsfs} \usepackage{upgreek} \setlength{\oddsidemargin}{-**6**  Additional file 6. Candidate genes and their biological function based on the GeneCards and Ensembl databases

Genes (14): DOCK2, EPCIP, EVA1C, FERD3L, FGF18, FOXI1, HDAC9, HUNK, INSYN2B, ITGB8, MIS18A, PAXBP1, TMEM196, URB1
Column: 12711_2020_542_MOESM7_ESM.xlsx-Hoja1-Gene
Caption: \begin{document}$${\text{V}}_{\text{E}}$$\end{document}VE of LS (Table 1). We used WGS data of each line to identify 18,**7**  Additional file 7. Total number of relevant variants identified in the associated genomic regions for the environmental variance of litter size. INDELs and SNVs identified by WGS analysis in a UTR or splicing region or with a missense effect. For each variant, the position is indicated according to the chromosome (OCU) and base pair (bp) location. REF show the allele in the reference genome (Oryctolagus cuniculus v2.0.96) and ALT the alternative variant identified in the rabbit lines. Low and High show the allelic distribution in each line where 0 indicates the reference allele and 1 the alternative allele

Paper: PMC7203823
